Gene lists read by software from the paper's tables and supplementary files (Rummagene). Names were converted to human gene symbols, whatever the organism studied; row order is not kept.

Genes (21): UGDH, PCBP2, TPI1, MCCC2, TUBB2A, ATP5F1B, ITGB5, DKK1, HYOU1, UBA1, HNRNPK, RPL7A, NCKAP1, PRDX6, APC, HINT2, RPL31, DLST, FTL, YWHAZ, RPS3
Column: ijms-24-14714.nxml--Unnamed_0

Paper: PMC10572688
